Paper: PMC9355928
Gene lists read by software from the paper's tables and supplementary files (Rummagene). Names were converted to human gene symbols, whatever the organism studied; row order is not kept.

Column: 18_2022_Article_4481.nxml--Official_gene_symbol
Caption: by hoxLDL in JKCD69 T cells, we used a cut-off of fold change > **1**  Potential genes of interest differentially expressed in JKCD69 vs. JKwt in response to the CD69-oxLDL bindingPDCD1ENTPD1KCNMB1ENPP1NR4A3TLR6NR4A1PDGFCTNFRSF4RETNIL26CCR8
Genes (12): PDCD1 NR4A1 TNFRSF4 TLR6 ENPP1 ENTPD1 KCNMB1 CCR8 IL26 NR4A3 RETN PDGFC

Column: 18_2022_4481_MOESM1_ESM.xlsx-Raw_data_of_selected_genes-ID; 18_2022_4481_MOESM1_ESM.xlsx-Normalized_and_Fold-ID
Caption: Supplementary file1 (XLSX 189 KB)
Genes (594): VWA3A B4GALNT1 SPTA1 PRDM6 FOXD4L5 HCK MYADM ADRB1 MMP14 EVI2A PLAG1 SETD6 CEBPE PDCD1 MEIS1 VLDLR PANX2 MXD1 RORA DMD S100A5 DDIT3 CDC14B GPR83 EGR1 TXLNB DOCK5 RPL17-C18orf32 GTPBP1 PRG4 CCDC144A FBLN5 COL6A3 AKR7A3 LRRC38 NTRK3 C3 MAFB JUN SAMD4A MYCBPAP GCNT4 XRN1 HES1 GBP1 ACSL5 NPR3 ZNF391 HBQ1 ZNF709 ALDH8A1 DAND5 LSMEM1 PROK2 DRC5 LRP2BP DNAH10 CD226 ACRBP GOLGA8G SLC16A6 MYC ZSCAN12 SPDYA ANKRD22 EPHA1 SPIRE2 ADCY4 PTGDR2 VEGFA ZFHX2 BCL3 DSCAML1 GPT2 OVGP1 PRMT2IP PTGER3 CREBRF MACO1 FHAD1 ITIH4 TRANK1 SPDYE16 PHKG1 ZNF283 OR9H1 NMU PLAAT5 CSAG2 OPHN1 POC1B-GALNT4 PDE10A SCN11A GPCPD1 CLK1 LMF1 TCIRG1 CCDC78 TEX14 RAB30 TRPC1 CASS4 EPG5 CABLES1 H4C8 PDE11A TMEM117 BIRC7 FAM229A FMN1 FOXD4 TUBE1 OMG ABCA4 SLAMF8 RORC FBXO10 STPG1 PLD6 ZBTB20 RETN PPAN-P2RY11 MAP3K13 ABHD14A-ACY1 PEDS1-UBE2V1 GCLM SPP2 SH2D5 RGCC CXCL16 PLA2G6 SH2D2A PLLP GBP4 TBX19 LIMA1 NPIPB4 ATP13A4 GAB2 NOXRED1 SLC15A2 NLRP11 HSPA1A UNKL MYT1 DDR2 ZNF280C SLC26A8 SLC38A2 C16orf86 CHRNA6 NCR3 TMCC3 SLC48A1 MYH15 TVP23C CPA4 CCR8 LVRN HAP1 ALDH1B1 NOP16 MEFV PLAC8L1 ITGB8 GOLGA8A CSMD1 CSPG5 TNFSF9 ATP6V1C2 RGS17 BEND3 EFEMP2 HTR2B SLC35E4 TEF OSM SLC30A1 ZNF483 KRT72 PUDP GOLGA6L10 EID3 TTN SYCP2L NPIPB2 ID3 NOTCH4 RIBC1 CYP26A1 NEURL2 SLC6A13 CD93 CHRNA3 CATSPERG ZDHHC11B MUC20 LGR4 TRPS1 JDP2 PCDHA10 PRDM1 PARVB C16orf46 FRK TPTE2 CDKN1A KIAA2012 GUCA1B BCO2 PLEKHA6 GIMAP1-GIMAP5 NKX2-4 KIR3DL2 COX6B2 BAIAP3 DTX1 SLC46A1 CDHR4 H2BC26 PFKFB1 AMY2B AOX1 FAM151B SESN2 C6orf132 TMEM236 C5AR2 CMYA5 PPP1R15A CFAP92 NKPD1 GREM1 SLC7A8 ADM2 OAS1 GPR179 MAP3K8 IGSF9B ZCCHC8 TRNP1 ATP2A1 TSC22D3 BCAS4 KCTD14 STC2 STAT4 GATA3 ZNF425 NPAS4 HSFX1 REL GIMAP7 ECI1 PMAIP1 ITK C1S WLS KYNU CHD2 ZNF460 UFSP1 DGKG RAB3A GPR171 PSAT1 FAIM ACER1 DHDH HES2 CHST6 PSTPIP2 LIMCH1 SSTR2 KCNMB1 RAB39B CFTR HEPH SPEF1 CCND3 ADAMTSL3 CCR2 GABARAPL1 PLPP2 DLEC1 XKR7 TMEM272 IKZF4 PCDHA4 TERB1 IER3 POLN INKA1 H4C15 NPIPB6 MAS1 BBC3 CERKL UQCC5 ABCA1 C2orf66 TRPM3 TREX1 CDC20B ECRG4 TF PKP1 AK7 ZNF35 GEM TECTA TMEM229B SLC2A3 SVOP ANKRD31 SH2D6 PROSER2 IRAG2 CREB5 CHAC1 CRIM1 RAD9B SNX22 CFAP53 MAML2 BCL2L15 SYNPO2L DUSP2 TNFRSF1B DNAI1 SH3RF2 DRC2 FAM187A HOXB9 MYLK3 SLC5A5 OR6J1 HS3ST3B1 CXCL3 CCDC73 DDN DNAJB1 ANKZF1 S100B MTMR11 SHISA2 CABCOCO1 TMEM79 SLC7A5 INPP4B TGIF2-RAB5IF RHEBL1 TGFBR3 FRMD4A GZMK DCLK3 TRABD2A CX3CR1 POU5F1 NUAK2 AMOTL2 ATP6V0A4 CAPN3 ANKHD1-EIF4EBP3 GSC ARHGEF28 LGALS12 PLAU TMEM163 CHRFAM7A FHL2 CD55 LRRC66 DMBT1 DUSP16 IRX3 PLD1 CRYBG2 PPP1R16B NQO1 ST8SIA5 SYNC PDE4D MAP7D2 GIMAP6 SLC3A2 TUBAL3 EXPH5 EOGT FLNC B4GALT1 RNF125 RDH5 CD68 ABHD1 ALOX15 OR4D9 NTNG2 GIMAP4 ELOVL2 FBXO32 NR4A3 RIMBP3B COLQ NPIPB12 MRM1 CEBPB FOSB MSTN POLR1G IRF5 SRF HERPUD1 GPR135 TUBA8 ACAD11 REC8 GCM1 CCRL2 MAN1C1 TNFSF4 TLR6 OSGIN1 PLEKHH3 ATF3 RSPH10B ZNF90 NCF4 COL1A1 CLIC5 TMEM216 SH3D19 DUSP8 PCK2 FAM43B FRMD3 POU3F2 EPS8L2 MYO15B SLC2A4 KCTD19 RASA4B PKD1L2 CFAP70 UQCRHL SLC7A11 C6orf52 KLF4 MS4A10 PPIL6 MAOA CNGA1 PBX4 RTP5 KRT73 SLC35F3 SORBS1 NR4A1 ESRRB LRRC18 TBR1 SASH3 COMMD3-BMI1 SIK1 CLEC4A FAM153A TRARG1 CCL1 CDKN2D SCX LOC102724560 ENPP1 COL15A1 RAB43 DCHS1 SYTL3 BIRC3 KLHL3 GOLGA8Q VMAC ZFP69 SYNE4 ZNF442 CXCR3 FAT1 KCNE5 TMED6 STARD8 CTRC CD4 CFAP47 GOLGA8H IL15RA TCF4 TLCD1 HYPK H4C16 MYO7A CYTH4 DCAF4L1 SLC45A2 AIFM2 RHOU TINCR ARMH1 CD180 PCSK6 SEMA3B HRK LYST HHIPL2 ARRDC3 C2orf92 SNORC LRGUK ABHD4 NEU4 ENTPD1 BEGAIN ISG20 FBXO39 MTX3 ZNF568 OGFRL1 JAML ZC3H12D SPATA6L COXFA4L2 UBE2NL ODAD4 FBLN7 SV2C SLCO1A2 PCDHGA10 HSPA1B RTN1 MADCAM1 BACH2 RIMBP3C HBP1 HSPA6 GIPR ABTB3 RASSF8 DNAJB4 GNLY SERPINH1 CTSS CARNS1 KLHL24 DLX2 ULBP1 JOSD1 FLT1 WT1 CRACR2B KLF8 TIPE2 SLC13A5 ITGA10 SDK2 HSD17B13 FMC1-LUC7L2 SOCS1 FA2H TCP11L2 FGD6 MAP1A STAG3 CCDC86 NPIPB13 TNFRSF4 RNF103-CHMP3 KLF2 B4GALNT2 AREG C7orf57 IL26 LRRC73 TGM1 ACTG2 GALNT13 KLF16 FGF7 ARHGEF37 FGF13 SLC6A9 NPHP3 EXOSC4 ARTN CCPG1 COL4A3 ZSCAN23 PTCH1

Column: 18_2022_4481_MOESM1_ESM.xlsx-Raw_data_of_selected_genes-hgnc_symbol; 18_2022_4481_MOESM1_ESM.xlsx-Normalized_and_Fold-hgnc_symbol
Caption: Supplementary file1 (XLSX 189 KB)
Genes (600): DCHS1 CREBRF MYH15 FA2H ADRB1 ZNF709 COL15A1 ARHGEF37 HHIPL2 SETD6 ZNF425 PBX4 ARRDC3 ACRBP UBE2NL ADCY4 COL6A3 PLPP2 PRMT2IP EPS8L2 EGR1 ZBTB20 RNF125 IER3 CHRNA6 RIMBP3C PCDHA4 MAN1C1 RASSF8 LSMEM1 FOXD4L5 MAFB ELOVL2 OGFRL1 UNKL CRACR2B FAM151B TEF VMAC RORC CCDC78 GPT2 EPHA1 SLC45A2 LRRC18 GTPBP1 TUBAL3 MAOA PLD1 MAML2 MS4A10 JUN COMMD3-BMI1 ALDH1B1 DOCK5 FAM229A AIFM2 PSTPIP2 BIRC7 REL ALOX15 POC1B-GALNT4 NTNG2 GALNT13 HES2 TBR1 TMEM117 TUBA8 ENPP1 ABHD1 HBP1 PARVB GAB2 FMN1 CDHR4 NCR3 RHOU FBXO10 RAB3A C5AR2 PCSK6 FLNC TNFRSF1B MXD1 CD180 DMBT1 CCR2 PTCH1 SESN2 ZSCAN12 PROK2 CD55 NEU4 FMC1-LUC7L2 DDR2 KCNE5 TCF4 C2orf92 BEGAIN CSPG5 SLC2A4 KIR3DL2 FGF7 ITGB8 DNAJB1 ATP6V0A4 DTX1 H4C16 SLC7A8 SHISA2 IRX3 STPG1 SLC6A9 SLC35E4 TUBE1 ZNF280C LRRC73 NPAS4 EID3 TRPC1 COLQ ISG20 GPCPD1 DGKG GPR83 STARD8 HBQ1 POLN ZFHX2 ZC3H12D FRMD3 MYO7A PLA2G6 SSTR2 OAS1 EOGT NKX2-4 HSFX1 CCL1 BEND3 GPR171 ACSL5 PLEKHA6 UQCC5 NMU JDP2 POU5F1 LRRC38 PDE10A CDC20B HRK TNFSF4 RAB43 CSMD1 FAT1 GCNT4 DNAJB4 GPR135 TMCC3 AMY2B FRMD4A MAP7D2 NPIPB12 CCDC144A ID3 MEF2B SLC2A3 TERB1 BAIAP3 PRG4 KCTD19 UQCRHL ATP13A4 ZNF460 CMYA5 SH3D19 SRF S100A5 LRGUK PRDM6 DSCAML1 CTRC SEMA3B COL1A1 RTN1 CXCL16 CAPN3 FLT1 CARNS1 RAD9B GABARAPL1 ABCA4 FOSB RSPH10B TNFSF9 MYO15B SPEF1 MTX3 LGR4 DDN NUAK2 CD68 FAM153A HYPK PLAAT5 IRAG2 SPATA6L VEGFA GEM CASS4 ACTG2 SCX RAB30 IL15RA XKR7 CABCOCO1 GPR179 PDE11A GIMAP1-GIMAP5 INKA1 MEIS1 SNX22 PLAG1 PDE4D TTLL11 CFTR DLX2 BBC3 GCLM DHDH HSPA1A OMG INPP4B KIAA2012 MICOS10-NBL1 CHRFAM7A HSD17B13 SLC13A5 SLC16A6 EPG5 RGCC ZCCHC8 NEURL2 EVI2A HES1 CHST6 KRT72 TMEM216 OR9H1 ESRRB TMED6 SAMD4A RIMBP3B FBLN5 GUCA1B MEFV GZMK CTSS SLC15A2 TRPM3 LRP2BP ATF3 RABGEF1 TREX1 BIRC3 OPHN1 ODAD4 TGFBR3 FAM187A ECRG4 KLF8 B4GALNT2 TMEM272 NPR3 FHAD1 PLLP TTN NQO1 H2BC26 TVP23C DUSP8 CYTH4 POU3F2 PUDP LMF1 CD4 DCAF4L1 KLHL3 BTBD8 CEBPB H4C15 CDKN2D TLCD1 SLC5A5 PSAT1 ATP6V1C2 BCAS4 OR4D9 AMOTL2 LYST TRANK1 ACAD11 SPIRE2 MACO1 GIPR CCPG1 BCL2L15 SYNE4 REC8 DUSP2 MYCBPAP C6orf132 ZNF35 NOP16 RETN AOX1 KCTD14 ADM2 SH2D6 TGIF2-RAB5IF ANKZF1 CCR8 ZFP69 SNORC GATA3 ANKHD1-EIF4EBP3 ACER1 HOXB9 CRIM1 ALDH8A1 CLEC4A PPP1R16B LIMCH1 SLC38A2 IKZF4 ATP2A1 NR4A1 SLAMF8 MYLK3 MYT1 RORA CLK1 CHRNA3 C6orf52 TMEM236 PRDM1 HS3ST3B1 KCNMB1 PPAN-P2RY11 RHEBL1 NOTCH4 GOLGA8H SLC48A1 CREB5 RTP5 IGSF9B GOLGA8Q BCO2 SERPINH1 SLC6A13 FAIM CRYBG2 STAT4 MAS1 HERPUD1 CXCL3 EFEMP2 NCF4 MMP14 SASH3 WT1 C8orf44-SGK3 MAP1A GOLGA8G B4GALNT1 FOXD4 SYTL3 FBLN7 TECTA TRABD2A SPDYA CFAP70 TRNP1 ZNF483 MYC SLCO1A2 ST8SIA5 SLC7A5 CYP26A1 CCDC86 PPP1R15A FGF13 JAML KLHL24 SLC30A1 C2orf66 POLR1G PDCD1 SVOP S100B SYNPO2L OR6J1 GIMAP4 LIMA1 STC2 GREM1 CFAP92 ULBP1 ECI1 CCRL2 TCIRG1 PMAIP1 PLAU FHL2 RAB39B TSC22D3 ANKRD22 SPTA1 KRT73 MAP3K13 RNF103-CHMP3 OVGP1 TBX19 DRC2 ARTN ARMH1 CFAP53 FAM43B SLC3A2 HSPA1B ZNF442 KLF16 CCDC73 TMEM229B PFKFB1 SCO2 EXOSC4 RDH5 TNFRSF4 SLC35F3 CNGA1 GOLGA8A PLD6 SLC26A8 TMEM163 HSPA6 MTMR11 SH2D5 FRK SPP2 AK7 SOCS1 PHKG1 EXPH5 FBXO39 NLRP11 LGALS12 TRPS1 PEDS1-UBE2V1 CSAG2 PCDHGA10 LRRC66 HCK GNLY RGS17 MSTN H4C8 PANX2 CD226 CHAC1 KLF2 OSM ABCA1 MAP3K8 CCND3 WLS DMD SYNC SYCP2L TGM1 B4GALT1 TINCR PCDHA10 COL4A3 CLIC5 PLAC8L1 RIBC1 GOLGA6L10 CATSPERG DNAH10 C7orf57 COX6B2 TEX14 SH3RF2 TIPE2 TRARG1 ANKRD31 ABHD14A-ACY1 NKPD1 RASA4B KYNU SH2D2A LVRN GBP1 ABTB3 ENTPD1 AKR7A3 NOXRED1 MRM1 ZNF283 PKP1 TPTE2 ABHD4 SPDYE16 NTRK3 ZNF391 UFSP1 C16orf46 CEBPE DDIT3 IL26 ZNF568 CD93 DLEC1 RPL17-C18orf32 DRC5 CPA4 NPIPB13 CX3CR1 DCLK3 HTR2B DAND5 GIMAP6 TF HAP1 NPIPB6 SDK2 HEPH SLC7A11 SCN11A CHD2 SV2C NPIPB2 COXFA4L2 AREG NPIPB4 PLEKHH3 GIMAP7 ZSCAN23 TMEM79 PROSER2 MUC20 PPIL6 GSC DUSP16 FBXO32 ZNF90 TXLNB PTGER3 CXCR3 CDC14B C16orf86 NPHP3 C3 TCP11L2 CFAP47 ADAMTSL3 MADCAM1 PTGDR2 VLDLR CDKN1A KLF4 BCL3 OSGIN1 JOSD1 ITK TLR6 PCK2 ZDHHC11B CERKL GBP4 NR4A3 MYADM BACH2 ARHGEF28 C1S GCM1 SORBS1 SIK1 PKD1L2 SLC46A1 ITGA10 ITIH4 VWA3A CABLES1 DNAI1 STAG3 IRF5 FGD6 XRN1
